Paper: PMC8091968
Gene lists read by software from the paper's tables and supplementary files (Rummagene). Names were converted to human gene symbols, whatever the organism studied; row order is not kept.

Column: supp_gad.346791.120_Supplemental_TableS2.xlsx-MS_Mediator_subunits-Mass_spectrometry_analysis_of_Mediator_subunits_normalized_to_Med14_abundance
Caption: Supplemental Material
Genes (32): MED22, MED25, MED18, MED27, MED8, MED21, MED26, MED12L, MED29, MED14, MED11, MED10, MED31, MED15, MED4, MED28, MED13, MED1, CDK8, MED24, MED17, MED23, MED9, MED30, MED20, CDK19, MED16, MED13L, MED19, MED12, MED7, MED6
